Source: Rummagene, which extracts columns of genes from supplementary tables. Genes are given as human symbols even where the study used another organism, and not in the table's order.

Genes (706): LIFR, CNTNAP2, NCKIPSD, LMO1, CTNND2, GMPS, APOB, AFF3, SMARCE1, KLK2, ETV5, ZMYM3, MAP2, SMO, NUP214, MLLT10, CBL, CDKN1B, CDH11, PRF1, ACSL3, DNAJB1, CS, EED, PTPN11, LSM14A, ASXL2, HSP90AA1, PPFIBP1, MLLT6, NCOA1, PIK3R1, LARP4, DNMT3A, HOOK3, NOTCH1, PDGFB, VAV1, NUMA1, ZCCHC8, ITGAV, CREBBP, IRS4, ACSL6, PDC, SMARCD1, DEK, ANK1, CLTCL1, PER1, ROS1, MTA1, PRPF4, CNOT3, THRAP3, TET2, MYCL, RAD51B, ATM, NFKB2, LMO2, RNF213, LARP4B, C3, TG, POT1, SLC45A3, ASXL1, CTNNA2, MAP3K13, CDKN2A, PAX8, ATRX, MYH1, SIRPA, NBN, S100A7, CCDC6, TH, MAFB, AIP, BARD1, RANBP2, NUTM1, FAT4, AR, F7, PRKACA, KAT6B, PIM1, ARID1B, NDRG1, C7, FGFR1, TSC1, NKX2-1, CTNND1, CANT1, BIRC6, CA4, RGPD3, TFE3, ALB, RECQL4, CSF1R, AFF1, TMPRSS2, YOD1, FEN1, TF, MITF, ECT2, MAP3K1, HOXC13, PDCD1, DROSHA, FANCD2, CIITA, NTHL1, TCF12, TLX1, STK11, FLT4, KTN1, BRCA2, FAT3, EXT2, UBP1, CCNE1, CARS1, WAS, DCT, CBLB, NUP98, KAT7, MGA, POU5F1, BCLAF1, ZEB1, TRIP11, SEPTIN9, CDK4, ROBO2, CDH10, MYD88, RAP1GDS1, NAB2, FGFR4, TCF7, SUFU, HIF1A, ECT2L, KAT6A, ESR1, HOXA1, RHO, FAM47C, DDX3X, TBL1X, PCM1, FOXO4, EGF, SDC4, AFF4, ABL2, ERCC5, FLNA, COL1A1, FGFR3, TAF1, F3, HRAS, MAP2K4, TBX3, AMT, ARID1A, OXR1, PWWP2A, BIRC3, TBP, ETV6, SS18L1, TCEA1, AK2, KLF4, F5, IL2, TMEM127, ERBB3, KCNJ5, ACKR3, MLLT3, ZRSR2, SI, CLTC, HOXD13, STAT6, PICALM, MUC4, RAD51, ARHGEF12, ETNK1, JUN, MYCN, IDH1, RGS7, CRTC3, TPM3, IRF4, NCOR1, CHST1, FKBP9, RECQL, CDH1, GATA1, EPHA7, CREB1, FOXO1, RSPO3, CCNC, SRGAP3, PDGFRA, SPEN, RPN1, PRKCB, UTY, RBM10, CBLC, PMS2, ETV4, TRIM3, RET, EP300, PPM1D, SF1, RSF1, CARD11, FNBP1, SS18, MET, H3C2, ATF1, CIC, TP63, ELF4, SYK, ARAF, LHFPL6, MED1, TFRC, FOXP1, STAG2, CTNNB1, ACVR1, RALGDS, KIAA1549, EIF4A2, POLG, CRLF2, BCL10, MLH1, PRCC, ERC1, DCAF12L2, CHST11, IKZF1, CYLD, IL21R, MYB, NF2, FBXO11, MAL, TFEB, SMAD3, FLI1, BUB1B, BCL2L1, SEPTIN6, TNFRSF14, CSMD3, GNAS, IDH2, KMT2C, ATIC, AKT1, FAT1, IL7R, FAM135B, AMER1, POLD1, CDK12, CDX2, TNC, ISX, CHD2, LPP, PIK3CA, SALL4, BCORL1, ZNRF3, PPARG, PTK6, NSD1, XPC, BRD4, ZBTB1, HOXA11, KIT, KLF6, SKI, RBM15, PTPN1, EPHA3, FES, SOX2, FST, SP6, HOXA13, BTK, LCP1, IL6, SP1, BCL2L12, PTCH1, CYP2C8, TNN, KDSR, CD209, MUC16, CD274, C6, TCF3, PBRM1, ERG, CTCF, RAF1, FIP1L1, PTPRK, FUS, TP53, FLT3, MLF1, NCOA4, CER1, MLLT1, BCL6, GK, CDC73, SDHB, SP8, BRAF, SETD2, ERCC4, ALK, SGK1, FCGR2B, PAX5, DDR2, DDX10, ERCC2, NT5C2, SRSF3, CLP1, PRDM2, NFATC2, RABEP1, RMI2, ATP1A1, TAF15, AKT3, BMPR1A, MEN1, MED12, FEV, NCOA2, DDX5, BCL3, STRN, XPO1, LEF1, NIN, RB1, LRP1B, MYH9, TCF7L2, FBXW7, RIN2, ARHGAP26, POLE, BCL9L, CRTC1, PRRX1, MYH11, HIP1, BRCA1, RLF, NCOR2, PDE4DIP, KIF5B, HOXA9, ARC, WDCP, CRNKL1, TLX3, TRIM2, KDR, BRIP1, TRAF7, TBXT, RARA, MECOM, USP6, BCOR, ARID2, ELK4, RUNX1, FAM131B, PDE4D, CREB3L1, HLA-A, DGCR8, DCC, TFG, EPAS1, KL, ARHGAP5, OLIG2, HSP90AB1, SND1, GAS7, MRTFA, CUL3, TERT, TRIM33, EBP, NR4A3, EXT1, PALB2, CXCR4, JAK1, PDCD1LG2, FGFR2, ZNF19, NSD2, MAX, NTRK3, MAML2, SF3B1, MB21D2, PREX2, F12, AFDN, CSF1, TEC, PRDM16, MUC1, MSH2, KMT2A, JAK2, CBFA2T3, CASP8, EML4, SMARCB1, GNA11, KDM5A, JAK3, GATA3, ERCC3, LCK, FANCE, KMT2D, ERBB4, ETV1, LMNA, NSD3, PCBP1, TOP1, LRP1, CACNA1D, AKT2, STAT3, PSD, SFRP4, USP8, ATR, RAD21, NTRK1, EZH2, SMARCA4, F2, MAF, GOPC, BLM, CDC7, PF4, CAMTA1, PMS1, BRD3, TSC2, PC, EBF1, ELF3, SHTN1, TRIM24, STAG1, LZTR1, PRDM1, RUNX1T1, CYSLTR2, ACVR2A, TNFAIP3, HNRNPA2B1, PML, FUBP1, SH2B3, BCR, C5, TBL1XR1, MTOR, HR, ZNF429, FBL, CLIP1, FHIT, ZNF2, NBEA, PRPF40B, CHEK2, ARHGEF1, MSN, SUZ12, CCND1, STIL, WIF1, SH3GL1, FLCN, GRM3, TRRAP, BUB1, AXIN1, REL, GPHN, CCR4, ABL1, PLCG1, FANCG, FAS, UBR5, SDHA, WNK2, TPR, SETBP1, THRA, CA1, ITK, HLF, AXIN2, PDGFRB, NUTM2A, KNL1, WWP2, FOXL2, MYOD1, NFE2, CALR, ELN, DDB2, MPL, PAX7, FH, CUX1, MSH6, FOXO3, PPP2R1A, SMC1A, TSHR, DAXX, PRKAR1A, EGFR, BCL7A, PTPN6, HERPUD1, TAL1, FAH, RNF43, IK, ZNF521, FSTL3, CP, MN1, KEAP1, KDM6A, ZNF384, GPC3, MYC, MSI2, CSF3R, HNF1A, NF1, ASPSCR1, TNK1, CCNB1IP1, CNBD1, MYO5A, GC, NRG1, BCL11B, MALT1, SBDS, NONO, GOLGA5, PTPRB, CHD7, PTPRT, APOBEC3B, PAX3, FOXA1, ELL, HEY1, HOXC11, LASP1, BCL2, PTPRC, TK1, EWSR1, DDX1, ZNF331, TGFBR2, ZNF3, COL3A1, GLI1, PIK3CB, DNM2, TENT5C, PTPN13, EPS15, MMUT, AKAP9, COL2A1, GNAQ, WRN, CDH17, TAT, ATP2B3, MNX1, FANCA, LAT, DCTN1, EZR, CHD4, FANCC, PHF6, SRC, DCAF12, SMAD2, TET1, SLC34A2, FCRL4, IKBKB, RP1, ZFHX3, APC, ERBB2, MAP2K2, KDM5C, PARG, NUTM2B, POLQ, BAP1, BMP5, CA2, BCL11A, NOTCH2, BCL9, MDM4, PABPC1, MTCP1, WT1, CNTRL, DICER1, FBLN2, MUTYH, SPECC1, DDX6, GATA2, ARNT, ZBTB16, CR1, A1CF, SPOP, RCC2, STAT5B, PLAG1, IST1, CEP89, IL6ST, LRIG3, ABI1, WWTR1, HIC2, GRIN2A, SMAD4, P2RY8, ALDH2, ZNF479, TRIM27
Column: 41525_2021_229_MOESM2_ESM.xlsx-Supplementary_Data_1k-Unnamed_18
Caption: Table **1**  Supplementary Data 1

Genes (818): TBX3, RAD51B, GC, FIP1L1, FANCA, RMI2, KIT, ID2, SPEN, FAT1, TCF7L2, MTCP1, PTPRB, ZRSR2, ALDH2, KDR, CANT1, MB, SMC1A, TCL1A, TFPT, ARHGEF1, BCL9L, DDB2, NIN, TET2, REL, MN1, CLTCL1, SFRP4, ZCCHC8, ZNRF3, NTHL1, HOXC11, MSH2, CLTC, NUTM2B, SET, WWTR1, AFDN, PALB2, CREBBP, CCDC6, CBLC, CDX2, C3, ITGAV, ETV6, RAC1, ATIC, HRAS, CD27, LSM14A, NFKB2, VTI1A, ERBB4, F5, DCC, CSF1R, CDK1, PPARG, ATP1A1, NAB2, HOOK3, PDE4DIP, MDM4, MYH9, FAS, C2, CDC7, DRG1, MYD88, COL1A1, BCL7A, KDM5C, HNF1A, KCNJ5, TP63, ARNT, SDC4, FGFR1, TCP1, DCAF12L2, VAV1, POLQ, CER1, FANCE, EWSR1, PRKAR1A, CBFA2T3, SPOP, ELK4, KAT7, CD274, MAP2K1, SMARCD1, OLIG2, SMARCA4, DDX3X, NCOR1, PRDM16, MGA, WRN, NFIB, SP8, MED12, SOX2, LIFR, FBXW7, KL, FOXA1, PRCC, CSF3R, PLCG1, ATM, AKT2, TLX3, PRRX1, CDK4, KDSR, GATA1, PABPC1, TNFRSF17, BCR, FLNA, NTRK1, ZNF429, RARA, IDH2, POU5F1, PBX1, EBP, MAF, RECQL4, FANCF, MYB, CREB1, ERC1, BARD1, PDC, C7, FUBP1, TMPRSS2, EIF1AX, WIF1, FGFR3, MSI2, KLK2, MUTYH, PAX3, NRAS, MDM2, ASPSCR1, ETV1, LARP4, MLH1, MYO5A, RPL10, MUC4, PHOX2B, ZNF479, AKAP9, AFF4, POLG, SRC, SYK, CDH17, F3, POLE, SLC45A3, PDCD1LG2, SDHD, SRSF2, JAK1, CAMTA1, MYC, CUL3, LMO2, AFF3, ID1, HLF, PPFIBP1, ROS1, SP6, CD2, BCL3, TAL1, GPC3, MAX, ATP2B3, ERBB3, CLP1, CD79A, BMPR1A, STAG1, PRPF40B, KRAS, TP53, FIBP, MT3, AK1, IL6, C5, CS, RPL5, CSF3, PTEN, RPN1, NSD2, TRAF7, SSX2, SBDS, XPC, MUC16, MYCL, DEK, ARAF, SS18, AKT3, FOXO3, S100A7, TG, RUNX1, CCND2, PBRM1, SF3B1, PRDM2, BTG1, FHIT, EZR, TRIM27, DDX5, SRSF3, RCC2, MNX1, CCNB1IP1, PMS2, BUB1B, ARHGEF12, KEAP1, RP1, RHOA, LMNA, TRIM24, CUX1, LPP, FAH, MAP2K4, TNK1, HMGN2, MEN1, TH, AFF1, ESR1, SDHA, GATA2, MET, HSP90AA1, LIF, NT5C2, NTRK3, BTK, NCKIPSD, CHD7, PARG, NRG1, BCL9, TCEA1, QKI, HIP1, CCR4, MRTFA, YWHAE, IST1, SMAD4, PSD, PTPRT, CHCHD7, F12, STRN, SDHC, H3-3B, TRRAP, CA4, TENT5C, RAF1, CIITA, TCF12, HOXC13, JAK2, KNL1, TPR, ZEB1, ZMYM3, BMP5, DDIT3, CLIP1, SMAD3, DROSHA, DCT, CASP8, NFKBIE, ACVR1, ERG, FKBP9, IL21, FLT3, GNA11, TOP1, BIRC3, PPP2R1A, AKT1, FGFR4, THRA, FOXR1, NDRG1, LMO1, ETV5, TRIM2, TEC, IL7, NKX2-1, BCLAF1, PCM1, RET, LZTR1, AIP, CDH10, TAF15, CD7, TFE3, NF1, LSM1, PICALM, ASXL2, RAD51, FAM131B, ANK1, RNF43, RSF1, PRPF4, SI, CNTNAP2, LEF1, TGFBR2, MAP3K1, PTPN6, EPAS1, TBP, RHO, MLLT11, PWWP2A, UBP1, GPHN, PIM1, MPL, PER1, ACSL3, CRTC1, GNAQ, KLF6, DDX10, MLLT6, FOXO1, GAS7, RSPO3, TSC1, STIL, CYSLTR2, ZBTB16, MECOM, MAL, HOXA1, MAP2K2, CDK6, DCD, ERCC3, TET1, MAML2, PMS1, AXIN1, CREB3L1, IL21R, IRS4, TAT, EPS15, CD209, RALGDS, CSF1, OTC, CCND3, CDH1, NBEA, APOBEC3B, RGS7, RAN, AK2, TAL2, UBR5, EXT1, CCNB1, NUMA1, IL2, STK11, TNF, ZNF19, TBL1XR1, ERCC5, CCNE1, BRCA1, FAT4, PC, FAT3, HR, DNM2, SH3GL1, CHEK2, CBLB, ECT2, BAP1, CDC6, CREB3, IKZF1, POLD1, CBL, RBM10, TNC, PAX5, CEP43, DGCR8, ETNK1, PIK3R1, KNSTRN, SMARCE1, FEN1, GRIN2A, PDGFB, SUFU, CA2, FST, PRF1, LASP1, FCRL4, CREB3L2, NR4A3, CHST1, BCL10, HOXD13, SLC34A2, A1CF, PAX8, NSD3, ZFHX3, NCOA2, BRCA2, NACA, CEP89, TMEM127, SETBP1, HOXD11, FSTL3, IDH1, KMT2A, DAXX, PPP6C, LCP1, CYLD, HOXD1, PIK3CB, SF1, SSX1, SH2B3, ROBO2, CNBP, ARHGAP5, ELL, FAM135B, CCND1, ASXL1, BCOR, RANBP2, MSN, JAZF1, FBL, KAT6B, CR1, BLM, EGF, CD28, MT2A, FLI1, CTNNB1, HIF1A, TPM3, CHD2, CA1, CDC73, DDR2, SUZ12, NSD1, STAT6, RAP1GDS1, EIF4A2, PML, MAFB, PF4, GRM3, FGFR2, ARHGAP26, AK3, RD3, ZNF3, H3-3A, ZNF384, COA1, EED, ACVR2A, MLLT10, EBF1, KMT2C, MMUT, EIF1, GOLGA5, LRIG3, NCOA1, NBN, EIF3E, TPM4, MLLT3, SOCS1, PTPN13, NUTM1, ARID2, NOTCH2, SPECC1, DICER1, LCK, ERBB2, TNFAIP3, FAM47C, ELF4, NCOR2, TNN, WWP2, TRIM33, CDH11, PRKCB, MYH11, CHIC2, USP8, BRIP1, THRAP3, RECQL, FLT4, SND1, ZNF2, DNAJB1, CTNNA2, P2RY8, ERCC4, SMO, BRD4, SS18L1, MITF, FANCG, ZNF331, PTPN11, FOXO4, PAX7, RSPO2, NF2, PIK3CA, CCNC, ALB, PDE4D, IL7R, FANCD2, MAPK1, TCF7, DNMT3A, BCL11A, GNAS, RHOH, COX6C, DCAF12, CDKN1B, CTCF, ABI1, JUN, BCL6, MAP3K13, XPO1, RPL22, NUP214, AR, ETV4, LARP4B, SDHB, CNOT3, BCL2L12, POT1, CBFB, HERPUD1, DDX1, GMPS, FBXO11, DCTN1, SETD2, TRIM3, NFATC2, B2M, ELF3, FNBP1, BCL11B, PDGFRB, ACKR3, EPHA7, NCOA4, LAT, CNTRL, BCL2, PTPRC, PAFAH1B2, SMARCB1, LHFPL6, CIC, ARID1A, KDM5A, RUNX1T1, ECT2L, KTN1, CTNND1, NUP98, DUX4, MLF1, CDK12, TNFRSF14, PLAG1, ALK, CDKN2A, OXR1, TERT, WAS, ITK, APOB, MUC1, TAF1, BUB1, TK1, TSC2, OMD, HNRNPA2B1, BRD3, EP300, LRP1, HIC2, CALR, MYH1, MAP2, IK, SP9, FEV, PHF6, GLI1, TLX1, PTPRK, CARS1, RB1, RGPD3, RDM1, NOTCH1, LRP1B, TFG, FANCC, FLCN, CACNA1D, DDX6, PRDM1, IKBKB, ZBTB1, PTPN1, TF, SFPQ, C6, CRNKL1, AMT, HEY1, PPM1D, TBXT, EML4, RABEP1, SKI, UTY, WDCP, GATA3, ZNF521, ARC, EZH2, ISX, RNF213, SIRPA, FES, AXIN2, MALT1, USP6, CSMD3, NONO, BRAF, POU2AF1, MTOR, F2, PRKACA, CHD4, WT1, PCBP1, SGK1, HOXA11, AMER1, CYP2C8, RAD21, COL3A1, NFE2, ATRX, SMAD2, STAT3, RBM15, HMGA1, BCORL1, KMT2D, CCR7, MYOD1, BCL2L1, CRLF2, PSIP1, KIF5B, PTCH1, MB21D2, IL6ST, STAT5B, CRTC3, CD79B, ATR, PTK6, EGFR, SRGAP3, RNF2, MLLT1, F7, ELN, ABL1, KDM6A, FBLN2, MED1, KAT6A, SHTN1, ARID1B, HOXA13, KIAA1549, CARD11, CD74, CP, COL2A1, TFEB, TRIP11, LYL1, ERCC2, PDGFRA, PREX2, STAG2, TSHR, SALL4, HOXA9, CNBD1, CHST11, MYCN, RLF, PDCD1, GK, CXCR4, CTNND2, HMGA2, VHL, RCE1, WNK2, BIRC6, APC, EPHA3, NT5C, TFRC, JAK3, FCGR2B, HLA-A, CDKN1A, NFE2L2, RIN2, FH, TCF3, NUTM2A, NPM1, TBL1X, FOXP1, ACSL6, RNF4, HSP90AB1, XPA, ATF1, KLF4, ABL2, GOPC, EN1, FOXL2, SP1, FUS, MTA1, EXT2, H3C2, IRF4, MSH6
Column: 41525_2021_229_MOESM2_ESM.xlsx-Supplementary_Data_1ll-Unnamed_3
Caption: Table **1**  Supplementary Data 1

Genes (783): RAF1, NAB2, P2RY8, MAP3K13, TRIP11, C7, TAL2, AKAP9, ZNF429, RGPD3, SP6, ACVR1, PARG, ETV4, A1CF, IDH2, BCL6, PHOX2B, TPR, RPL5, CCNB1IP1, APOB, CA2, BCL3, ALDH2, FAH, ABL1, FLT4, TENT5C, ROS1, PTK6, DGCR8, AXIN2, KL, TFEB, ALB, BCR, BRD4, PER1, HOXD13, GLI1, CDC6, SET, MLF1, NUTM1, RANBP2, PRDM16, BUB1, ETV1, RDM1, GNAS, PDGFRB, NTRK3, FES, GOPC, IRS4, PABPC1, CDKN1B, EP300, CEP43, CARS1, JAK3, ROBO2, VTI1A, RET, ZNRF3, TNFRSF14, RPN1, CRTC3, TFPT, SUZ12, LHFPL6, PTPRT, PPFIBP1, BCL2L1, UTY, SPEN, PTEN, ARID1A, ELN, CDC73, SRSF3, MYO5A, ABL2, SOX2, LARP4, YWHAE, VAV1, RUNX1, NOTCH1, TCF7L2, HRAS, PIM1, STRN, TFE3, CSMD3, CDH1, ITK, CRLF2, PRKCB, H3C2, SUFU, ERBB4, TG, MAP2K2, PDE4DIP, SH2B3, OXR1, ZRSR2, PRDM2, FOXO4, FGFR1, WNK2, CCDC6, BCL9, MAML2, KDSR, NDRG1, AFF4, RB1, TBXT, POU2AF1, FUBP1, TRIM3, CHD7, WDCP, SS18L1, CD209, ARID2, MYCL, BCL2, EED, PTPN13, FOXL2, MUC16, ESR1, NCOR2, MTA1, SH3GL1, BRAF, ACSL3, MSN, TBP, GPC3, CBLB, NTRK1, CTNNA2, CXCR4, RARA, CCR7, KIAA1549, PRPF4, CP, MB21D2, SPOP, MAFB, POLQ, PREX2, FAS, CDK4, HIP1, ZNF521, TRIM33, PSIP1, ASXL2, F2, ELF4, TCF3, ZBTB16, KAT6A, NR4A3, RNF2, IST1, CHST1, CRTC1, RAD21, KDM6A, LASP1, FBLN2, EGFR, RALGDS, DDR2, LIF, ZNF479, ZNF2, TOP1, ETV5, F5, CTNNB1, HSP90AA1, ZFHX3, RPL10, LCP1, GMPS, CHD2, CCNC, CUL3, CCND2, ECT2L, PDGFB, MAPK1, KMT2A, IKBKB, CDK12, CHEK2, CBLC, RCC2, HOXA13, RNF4, HOXA9, DCAF12L2, MAF, STAG2, ANK1, RGS7, TEC, TP63, CCR4, CYP2C8, FGFR3, PPM1D, IKZF1, KAT6B, HOXA11, FAM131B, GOLGA5, CCND3, ZNF384, TNC, THRA, FUS, TBL1X, LZTR1, ARHGEF1, RUNX1T1, FAM135B, KRAS, CDK1, HNF1A, TPM3, TBL1XR1, AKT2, PRDM1, AIP, TAT, ZNF19, MAL, TCL1A, NBEA, LPP, ARID1B, USP8, ATF1, DCTN1, FH, PC, C5, MECOM, CD27, ZEB1, ATR, PRPF40B, NIN, CDH17, STIL, CREBBP, GPHN, PRF1, TBX3, ARHGAP5, MYOD1, CNTRL, NCOA1, BMP5, BMPR1A, B2M, MYC, FBXO11, COA1, GATA2, FLT3, AMER1, TCF12, RLF, SEPTIN5, OTC, PDCD1, SFPQ, CARD11, MITF, STK11, CLIP1, PTPRC, TRIM27, AFDN, FOXA1, XPO1, NUTM2B, NF2, LRP1, SGK1, FAT3, TK1, SLC45A3, BAP1, FST, TNFRSF17, PLCG1, DDIT3, RAD51B, ITGAV, TCF7, PTPN6, PIK3CA, GATA3, SP8, LAT, POLE, F12, TNF, AFF3, TNK1, KEAP1, CREB3L2, MYCN, FKBP9, DCAF12, RHO, TNFAIP3, IRF4, RP1, ALK, SYK, ERCC2, RNF213, ATP2B3, FCGR2B, PMS2, COL1A1, AK2, CD28, MDM4, S100A7, ID3, TNN, SDHA, DNMT3A, PIK3CB, RSPO3, IL6ST, AXIN1, TFG, SMARCB1, DNM2, ZCCHC8, TRIM2, F7, KAT7, CCNE1, MGA, MUC4, TSHR, YOD1, KIF5B, MSH2, ACVR2A, TSC2, TFRC, UBR5, STAT3, TAF15, PCM1, ACSL6, CHST11, HOXC13, HERPUD1, NSD3, H3-3B, FLCN, SBDS, NRG1, MLLT1, SALL4, PICALM, ATM, RCE1, OMD, RBM15, KNSTRN, CD2, ETNK1, ZNF331, CBFB, KCNJ5, AR, SETD2, MMUT, NFATC2, IL21, ASXL1, DDX3X, CCND1, BTK, SND1, RECQL4, CD274, ELK4, WRN, FLNA, WAS, EPAS1, TF, CTCF, TCP1, PAX3, EGF, SMARCE1, CEP89, CA1, COL2A1, FCRL4, BRCA2, USP6, CACNA1D, RABEP1, ERBB3, NUMA1, RAD51, HIC2, NACA, KIT, TET1, GK, STAG1, C3, TSC1, BCL11B, NT5C2, LRP1B, PTPN1, SKI, LARP4B, NF1, PBRM1, APOBEC3B, HLA-A, KLF4, MYD88, JUN, FGFR2, PTPRB, IK, MRTFA, SDHAF2, PPARG, HNRNPA2B1, CDH10, TRRAP, CDH11, SMO, HOOK3, DCC, JAZF1, ARC, LCK, DCD, FOXO3, IL7, IL7R, EPHA3, TAF1, RSPO2, BARD1, CD74, CNTNAP2, PAX5, EZR, LMNA, PMS1, FANCC, FANCG, CYSLTR2, SF1, EBF1, CER1, ATRX, BCL7A, KDR, WWP2, EXT1, CIITA, TMEM127, BCLAF1, FANCE, PRRX1, GNA11, GATA1, MSH6, TLX3, ASPSCR1, PDGFRA, FIBP, GC, SMAD4, NCOA4, CSF1R, NKX2-1, WWTR1, BRCA1, CREB3L1, BCL10, PLAG1, HSP90AB1, MED12, EBP, PML, RAN, ERCC4, POLD1, BCL2L12, NFKBIE, MLLT10, FOXP1, EPS15, FNBP1, CNBD1, LRIG3, DDX10, PHF6, ETV6, BCL9L, TERT, CLTC, PWWP2A, RHOA, PCBP1, ERC1, CD7, TET2, TMPRSS2, RPL22, CDC7, FIP1L1, KTN1, SMC1A, BIRC6, AK1, ATP1A1, SFRP4, AFF1, ERG, SMAD3, PPP2R1A, SRGAP3, CUX1, CALR, SPECC1, MED1, RIN2, QKI, H3-3A, FOXO1, NCOR1, NUTM2A, NFKB2, AKT1, NBN, PIK3R1, BRIP1, MYH1, FAT4, COL3A1, CDKN2A, ABI1, NPM1, HOXD11, CD79A, PAX7, IL21R, MLLT3, MAP2, LEF1, DCT, RNF43, FBL, SMAD2, ARNT, EXT2, C6, NOTCH2, SRSF2, RD3, RAC1, PDE4D, FBXW7, AKT3, TGFBR2, VHL, NSD2, CBL, CLP1, TH, NONO, HOXC11, TRAF7, HIF1A, CASP8, MEN1, NT5C, ERCC5, SDHB, CDX2, HR, OLIG2, HOXD1, POT1, PALB2, SLC34A2, SF3B1, STAT5B, SDC4, MYH9, FAT1, CREB1, GAS7, ISX, DNAJB1, SEPTIN9, CREB3, SEPTIN6, HLF, MAX, NFE2L2, PSD, TRIM24, ZMYM3, FLI1, DROSHA, NFE2, DDB2, TP53, LIFR, ZNF3, CTNND1, JAK1, RECQL, SIRPA, SS18, STAT6, REL, PPP6C, HEY1, SMARCD1, NRAS, FEN1, PTPN11, MDM2, EIF4A2, XPC, MAP3K1, ERBB2, NTHL1, ELL, DDX6, ELF3, FANCD2, WIF1, KLK2, SMARCA4, NFIB, SSX1, MNX1, APC, DRG1, FAM47C, PDCD1LG2, IDH1, MAP2K1, IL6, SHTN1, MTOR, CS, EN1, CHD4, FANCA, GNAQ, BCL11A, GRM3, NUP214, CSF3R, LMO1, PBX1, ERCC3, MPL, ACKR3, MUTYH, NCOA2, LYL1, KDM5A, PRCC, EZH2, FANCF, UBP1, MLLT6, SI, MYB, DICER1, CIC, NUP98, GRIN2A, C2, MALT1, PTCH1, RAP1GDS1, DEK, CSF1, SP1, JAK2, CRNKL1, LSM14A, POLG, WT1, EML4, KLF6, KNL1, CA4, ZBTB1, XPA, PRKAR1A, CLTCL1, CCNB1, KMT2C, BIRC3, ATIC, EPHA7, EIF3E, ARHGAP26, TAL1, MN1, ARHGEF12, THRAP3, CAMTA1, CR1, KMT2D, ARAF, DDX1, MYH11, RSF1, MLH1, FGFR4, CNOT3, CDKN1A, CYLD, PAX8, ECT2, HOXA1, SETBP1, BCORL1, NSD1, RBM10, CBFA2T3, EWSR1, MSI2, POU5F1, CANT1, RHOH, BLM, AMT, CTNND2, KDM5C, BRD3, DAXX, MET, MAP2K4, NCKIPSD, MUC1, SRC, PTPRK, DDX5, PRKACA, TLX1, BCOR, BUB1B
Column: 41525_2021_229_MOESM2_ESM.xlsx-Supplementary_Data_1ll-Unnamed_6
Caption: Table **1**  Supplementary Data 1

Genes (784): ELN, IL21R, JAK3, HSP90AA1, MLLT3, TRIM24, FLNA, SEPTIN9, TFEB, RAN, UBP1, HLF, POLQ, FAS, PTPRC, WAS, HMGA1, CSMD3, MPL, TFE3, SEPTIN5, TNN, CDC6, NTRK1, NFKB2, FH, P2RY8, PAX8, KAT7, S100A7, STAT6, CTNNA2, XPO1, PHOX2B, KAT6B, RCE1, TRIM2, BIRC6, FAH, MAPK1, MLF1, LYL1, COL1A1, SBDS, NCOA2, PAX7, CA4, CRTC1, NCOA4, TMPRSS2, CDK4, CCNB1IP1, F12, BUB1B, PPM1D, YWHAE, ATR, LSM14A, HR, CDK1, TG, SALL4, MB21D2, BMPR1A, NUMA1, CUL3, TNFRSF17, TBP, PIERCE2, RPL5, AFF4, HMGN2, CA1, RHOH, LIF, TRIM27, RECQL4, TRAF7, NSD3, LHFPL6, PDGFB, JAK2, BCL9L, ZRSR2, LRP1B, EPS15, SDC4, CCND1, DNMT3A, MRTFA, PAX3, SMARCA4, POLG, STRN, MYCL, MUC16, LAT, FLT3, HERPUD1, DROSHA, A1CF, NR4A3, EXT2, RPL10, BLM, CLIP1, AIP, ERBB2, PTEN, BUB1, CD209, PDGFRA, CSF3R, IL6ST, NUTM2B, BRCA2, DDB2, MYOD1, AMT, PRCC, PIK3CB, APOBEC3B, RAD21, FOXA1, PICALM, BCL9, PBX1, DDX1, LSM1, BIRC3, SYK, CSF1R, THRA, WT1, SS18L1, KCNJ5, ESR1, GATA3, TH, FAT1, WDCP, TSC1, EPAS1, TERT, TAL1, KDM6A, DCC, FANCC, CD79A, ASXL1, CDKN2A, MTCP1, ETV4, NUP98, TAF15, BCR, FIBP, CBFA2T3, PC, MAL, PDGFRB, PTCH1, ANK1, CREBBP, TBL1X, ELF4, PMS1, ATF1, GLI1, AFF1, ROS1, KNL1, BARD1, LPP, SP1, IL6, ETNK1, RCC2, SF1, RET, TMEM127, RIN2, RARA, CCNC, CBL, RALGDS, CHD4, TLX1, FIP1L1, FEV, GRM3, PDCD1LG2, PDC, MB, HRAS, AK2, DDX3X, TP53, PTPRB, CRNKL1, PPFIBP1, SI, DNM2, RUNX1T1, MITF, DGCR8, FAM135B, EGFR, RABEP1, COL3A1, SP8, EP300, NCOR1, PRPF4, F2, CNTRL, IL7, SHTN1, FOXR1, RBM15, FANCA, SLC34A2, ATP2B3, PARG, MYH1, FGFR1, SRSF3, IDH2, CEP89, TENT5C, AR, ALK, MTOR, KLF6, ZEB1, BCOR, CDKN2C, CYSLTR2, ECT2L, KDM5A, MET, PRDM2, DCTN1, ZNF479, B2M, MYH11, MLLT10, CYP2C8, IL2, KMT2D, DRG1, NCOR2, CHEK2, CAMTA1, FAT4, HOXA9, RPN1, HOXA13, SRC, PTPN1, UBR5, SDHAF2, SEPTIN6, WNK2, FANCD2, SPEN, SET, TRIP11, FGFR2, ECT2, CCDC6, NFATC2, PAX5, KDM5C, MAX, CSF1, ZNF521, EIF3E, MAP2K1, ASXL2, PWWP2A, TBXT, SUFU, KTN1, KEAP1, TGFBR2, REL, LARP4B, UTY, NTRK3, TCP1, SRGAP3, EIF1AX, GNAQ, KAT6A, LZTR1, PSD, EIF1, CD28, ELK4, DDR2, SMC1A, SKI, NFKBIE, PCM1, KLF4, FBLN2, USP8, PF4, TET2, IST1, PBRM1, FKBP9, XPA, PLCG1, CBLC, PREX2, MSH2, ERG, STK11, ARHGEF12, GAS7, CCNB1, NCOA1, NFE2, ATP1A1, MT2A, TPM4, PRDM1, PRDM16, PER1, TCEA1, DDX10, RAC1, TOP1, MED1, CNBP, LASP1, PTPN13, TNFRSF14, SMO, PRPF40B, NBN, NUTM1, RHOA, THRAP3, TRRAP, USP6, BRCA1, EML4, BCL2L1, TNK1, MGA, BCLAF1, HOXA11, CD2, TPR, GPC3, C7, RGPD3, PTPN11, FGFR4, PPP6C, PTPN6, CD7, CIITA, PSIP1, RNF213, FHIT, CBLB, ITK, NPM1, BAP1, NBEA, VTI1A, RP1, TCF12, EBP, AKT1, CHD2, RSF1, DICER1, NT5C2, EPHA7, TK1, RD3, ERCC3, CALR, DCAF12, CDH10, CARS1, SMARCB1, HEY1, NT5C, BCL3, FGFR3, C6, HNRNPA2B1, ATM, ARID1A, IRF4, CCND3, RUNX1, POU5F1, CDH1, MN1, CEP43, DDX6, WIF1, DNAJB1, NFE2L2, PDCD1, ETV5, CBFB, C3, SMAD4, STAG2, ALB, AKT3, RNF43, CDK6, ZCCHC8, RLF, SSX1, LEF1, CCNE1, MAP3K1, RPL22, ATIC, EXT1, FES, FOXO3, HOOK3, C2, FBL, RECQL, PTPRK, POLD1, CNTNAP2, OTC, RAF1, MED12, CNOT3, TRIM3, FNBP1, NDRG1, TEC, KDSR, AXIN2, ARHGEF1, LCK, GRIN2A, EIF4A2, KIF5B, SETD2, SSX2, NRAS, ACVR1, NUP214, LCP1, GC, RNF2, IDH1, ARID1B, XPC, FAM131B, SH2B3, GPHN, ARHGAP5, WRN, CUX1, TSHR, MT3, AFDN, PRKAR1A, PABPC1, TCL1A, EZR, AK3, ASPSCR1, VHL, LIFR, FLT4, CDKN1A, TNC, ERCC5, ERCC4, MAP2K2, PIM1, SUZ12, CTNNB1, GOPC, COX6C, BCORL1, TCF3, ELL, SPECC1, FBXW7, CXCR4, CD27, TCF7, RAP1GDS1, KMT2A, SGK1, ERCC2, TET1, TP63, MAML2, RSPO2, SPOP, TFG, CTCF, BCL7A, MLH1, FUS, STAT3, SFRP4, PHF6, IKBKB, KNSTRN, SETBP1, MMUT, ZNF2, KMT2C, CD74, CDC7, STIL, STAT5B, F7, TFPT, TRIM33, CD274, RNF4, SFPQ, FCRL4, MYH9, WWP2, AFF3, BRIP1, CTNND1, TNFAIP3, MLLT6, CRLF2, IL7R, CCND2, ERC1, PIK3CA, TBX3, KIT, ZNF19, ZBTB16, IK, DEK, ID1, AKAP9, C5, AK1, ZNF384, CDH11, FANCG, PMS2, JAK1, MSH6, PDE4DIP, SDHA, TPM3, RMI2, BMP5, ARAF, CRTC3, NFIB, NCKIPSD, SP9, RGS7, BCL2, ELF3, SP6, MALT1, MUTYH, NSD2, BCL11A, SMAD3, LRIG3, GK, MYO5A, NSD1, BRD4, RANBP2, CREB3L2, HMGA2, PRRX1, CDK12, NTHL1, DDX5, MAP2, HNF1A, ACSL3, MSN, CSF3, NONO, GNA11, CLP1, QKI, VAV1, FAT3, CR1, MDM4, CANT1, TF, MAP2K4, CS, CHCHD7, POT1, IL21, ROBO2, POLE, NOTCH1, GOLGA5, HIP1, KRAS, ZFHX3, APC, MNX1, CHST11, CLTC, ABI1, NUTM2A, AXIN1, AKT2, HOXA1, PLAG1, MLLT1, CNBD1, RAD51B, EWSR1, FOXO1, NF2, FCGR2B, ETV1, ALDH2, SMAD2, PPP2R1A, CTNND2, DCT, GATA1, ATRX, CASP8, ITGAV, MEN1, ARNT, POU2AF1, EZH2, SH3GL1, F5, KLK2, PML, CD79B, SLC45A3, DCD, CACNA1D, PRKACA, ERBB4, NAB2, RBM10, CDH17, BCL2L12, FBXO11, FOXP1, FLI1, IKZF1, EGF, WWTR1, NRG1, GNAS, FSTL3, ARID2, ARHGAP26, ZNF331, HLA-A, PTK6, ETV6, CP, SDHD, CCR7, MTA1, PAFAH1B2, BCL6, MDM2, FUBP1, CA2, CLTCL1, KDR, LRP1, HSP90AB1, JAZF1, MSI2, EPHA3, EED, HIF1A, TCF7L2, ERBB3, MECOM, CHST1, PPARG, RAD51, SDHB, SND1, BRAF, RHO, KL, TNF, CREB1, ID2, PRKCB, ACSL6, GMPS, HOXD13, CYLD, LARP4, MAP3K13, PIK3R1, TSC2, LMNA, PALB2, KIAA1549, MYC, ACVR2A, H3-3A, FLCN, NIN, PTPRT, PDE4D, EBF1, CDX2, ISX, COA1, CIC, APOB, RSPO3, SMARCE1, MUC1, F3, BCL11B, CREB3L1, MYD88, NACA, ZMYM3, BRD3, TAF1, ABL1, TAT, CDC73, BTK, DAXX, OXR1, LMO2, CHIC2, MUC4, SDHC, FST, ZNRF3, STAG1, CREB3, NF1, FANCE, TBL1XR1, SIRPA, SF3B1, TFRC, RDM1, ZNF3, COL2A1, ABL2, LMO1, MYB, SS18, CHD7, ZNF429, GATA2, RB1, FOXO4, NOTCH2, CARD11, SMARCD1
Column: 41525_2021_229_MOESM2_ESM.xlsx-Supplementary_Data_1ll-Unnamed_9
Caption: Table **1**  Supplementary Data 1

Genes (690): KMT2D, RAC1, DCTN1, ERBB4, ZMYM3, SDHAF2, PMS2, DAXX, CACNA1D, ARHGEF12, MUC16, SS18, TBP, CDKN2A, TRIM33, CBLB, CXCR4, TAT, RPL10, STAT6, AFF3, SS18L1, ASPSCR1, RBM10, SIRPA, RNF213, NSD2, TPM3, PIK3R1, CLTC, DGCR8, HOXA9, DDX10, HIC2, WWTR1, APC, PLCG1, CEP89, LARP4, AFF4, MB, AXIN1, AKT3, GC, BCLAF1, KTN1, BCL11B, RHO, KAT7, KAT6B, CHIC2, GATA2, YWHAE, FAT3, HOXA11, FGFR1, TGFBR2, MED1, CD209, MAL, EGFR, PTPRC, WAS, SUZ12, ID1, CR1, KNSTRN, POU2AF1, TP63, CD7, LZTR1, NUTM1, AMER1, EIF4A2, CDK6, MMUT, DNMT3A, MGA, ELK4, FBL, HOXA13, NOTCH2, AK2, EBF1, PPM1D, BIRC3, ERCC5, TPM4, ZNF2, MLH1, FIBP, PML, TSHR, TNF, IL2, RHOA, CDKN1B, CCND2, P2RY8, ARID1B, CREB3L2, FCRL4, FAM131B, RAN, PTPRK, GPHN, ZEB1, SDHB, PDGFB, FANCE, FANCD2, SH3GL1, ABI1, NFE2, ACVR2A, STAT3, SRSF3, TFE3, AIP, EIF1AX, MDM2, CDH10, CER1, GATA3, FAS, TERT, KDM6A, CS, SF1, KDM5A, ATR, MAFB, HNRNPA2B1, CCR7, TRIM27, ERCC4, FGFR3, MYCL, MEN1, CDC73, PRKCB, POLQ, SDHC, NCOR2, SGK1, FIP1L1, FANCG, PTPN1, RIN2, SFPQ, NF2, PTEN, MAP2, RARA, OXR1, HERPUD1, TRIM24, RSPO3, BCORL1, C7, FLT4, MYC, FGFR2, SEPTIN6, MUC1, SSX1, SMAD4, ECT2L, CDH11, AKT2, ERBB2, KEAP1, CHD4, APOB, RSF1, ARAF, MAP2K1, FBXW7, FKBP9, CARS1, DCAF12, MSN, MLF1, BRD3, PPARG, PHOX2B, EPAS1, DEK, HOXD13, NCOA4, RD3, FAM47C, SLC34A2, IRF4, RANBP2, WDCP, CCR4, XPO1, IL7R, ACVR1, ARHGAP26, TRRAP, RMI2, KLK2, YOD1, CANT1, VTI1A, CHST1, LEF1, NFATC2, CDKN2C, LCP1, NR4A3, CD28, MYB, PTPN11, C2, SYK, TCF3, DDX3X, NUMA1, UBP1, LIF, SDHD, DRG1, TFRC, BRIP1, HNF1A, LIFR, QKI, ZNRF3, CCNB1, TNFRSF14, CP, EWSR1, FHIT, SND1, FAT1, KAT6A, ATP2B3, PAX3, SKI, F7, BRCA2, FEN1, EP300, PRDM1, COA1, BTK, SRGAP3, MAP2K4, GRIN2A, TRAF7, LMO2, CDKN1A, MDM4, PDE4DIP, WIF1, TLX1, BUB1B, EML4, JAZF1, ISX, EPHA3, HOXC11, SMO, DDB2, CCND3, OTC, TCEA1, HSP90AB1, TCF7L2, EIF1, ZNF521, FLT3, STAG2, SPEN, RBM15, GAS7, ERCC2, H3-3B, SP6, MT3, CBFB, TNFAIP3, LMNA, TET1, DCC, HOXC13, RNF2, PRRX1, ETV5, FAM135B, PTPRT, FOXO4, ESR1, ZNF384, CUX1, JAK3, TFPT, VHL, PHF6, ZNF3, MAF, ASXL2, CDH17, ELF4, PDCD1LG2, GK, POU5F1, TFEB, MALT1, LHFPL6, AXIN2, BCL2L1, EXT2, CSF1, PDCD1, CHD2, CDC6, IKZF1, CHD7, C3, CDX2, SI, EPHA7, LASP1, RHOH, OMD, PPP6C, KLF6, SBDS, CAMTA1, RECQL4, CBL, FGFR4, RLF, BCL11A, DCT, MAPK1, CDK1, PABPC1, DCD, PRDM16, STAG1, A1CF, BRD4, SMARCE1, EBP, SP1, COA4, PCBP1, MITF, FOXO3, COL2A1, ACSL3, KMT2A, BRAF, LAT, CD2, TAL1, UBR5, KIAA1549, CSF3R, HOXD11, FOXO1, IL6, DNAJB1, AKT1, F3, GMPS, ERBB3, TRIP11, CTNNA2, SMAD3, ALDH2, CA4, PDC, TBX3, FCGR2B, PTCH1, MET, CDH1, TAF15, CYLD, PAX8, CREB3, CD79B, EED, BCL6, RSPO2, SMARCD1, AMT, NKX2-1, PRDM2, ERC1, DDX5, EIF3E, MED12, TCF7, ROS1, CRTC3, EZH2, EN1, JUN, IST1, AFF1, IK, THRAP3, ELL, GNAQ, BCL10, TLX3, LARP4B, MNX1, NFIB, DROSHA, RUNX1T1, WRN, ARID2, NBEA, RNF4, ZCCHC8, MSH6, WWP2, CHST11, TG, NT5C, KRAS, EZR, FST, FLNA, S100A7, RGS7, EXT1, CD27, SMARCA4, SETD2, MB21D2, KMT2C, KIT, KNL1, TP53, RAD21, CYSLTR2, XPA, RALGDS, LSM1, TNFRSF17, RNF43, SF3B1, PDE4D, FBLN2, SLC45A3, SFRP4, PRKAR1A, PDGFRA, GLI1, SOX2, TCP1, CREB1, ACSL6, CARD11, TENT5C, CCNE1, COL1A1, KLF4, PTPRB, NFKBIE, ID3, ITGAV, HMGN2, HOXD1, CALR, TSC1, PBX1, MLLT6, FUBP1, SP8, DDIT3, PAX5, TPR, ABL1, ANK1, ERCC3, PIK3CA, TOP1, KDR, FAH, SET, SALL4, FOXP1, PRPF4, CYP2C8, MUC4, FLCN, BCOR, TRIM3, SHTN1, THRA, CCNC, LRP1B, TNN, ALK, ELF3, HLF, F12, BCL7A, PLAG1, CNBP, ECT2, ZFHX3, RABEP1, BARD1, ELN, TBXT, NCOA1, SPOP, AK3, TMEM127, CNOT3, CIITA, IDH1, MYO5A, HOOK3, JAK1, TCF12, CTNND2, FANCC, MAX, IL21R, FOXL2, ATRX, MYOD1, CNTNAP2, NSD1, USP6, ETV6, AR, CCNB1IP1, BMP5, MECOM, TSC2, HIF1A, IRS4, PCM1, RAF1, RDM1, BUB1, AKAP9, NPM1, SMARCB1, MLLT11, ATP1A1, ID2, PSD, HSP90AA1, ITK, LPP, GOLGA5, MT2A, APOBEC3B, VAV1, OLIG2, PIM1, ARID1A, MYH9, CRTC1, TEC, F5, CEP43, PTPN13, BAP1, BCL9, ZBTB16, PICALM, ETV1, IKBKB, RB1, CA1, MLLT1, TBL1X, NOTCH1, SETBP1, GNAS, CUL3, RGPD3, TBL1XR1, ABL2, ZNF429, CSF1R, XPC, MN1, PDGFRB, ASXL1, ROBO2, GOPC, BCL2, CSMD3, NF1, WNK2, CTNNB1, CTCF, HIP1, LSM14A, GRM3, RAD51, H3-3A, PER1, PRCC, PPP2R1A, FUS, PREX2, TF, BLM, FNBP1, FES, SRC, RCC2, CBFA2T3, CTNND1, PC, CCND1, SDC4, BCL9L, HEY1, SMC1A, SDHA, RAP1GDS1, KDM5C, FLI1, IL7, C6, SMAD2, GPC3, MYCN, TK1, ARHGAP5, BTG1, H4C9, STRN, TRIM2, BIRC6, MYD88, BCL3, RET, CD274, RUNX1, ETNK1, LMO1, FANCF, PRF1, NUP214, BCR, STAT5B, NTRK3, DCAF12L2, CREB3L1, MLLT10, DDX6, MLLT3, ZNF331, HOXA1, MRTFA, NUTM2A, BMPR1A, HLA-A, MAP3K13, RPL5, HMGA2, EPS15, DNM2, ARC, FOXA1, WT1, HR, ARNT, BCL2L12, COL3A1, DICER1, ERG, FANCA, TMPRSS2, CREBBP, PSIP1, SEPTIN9, CCDC6, NONO, TNC, PPFIBP1
Column: 41525_2021_229_MOESM2_ESM.xlsx-Supplementary_Data_1ll-Unnamed_12
Caption: Table **1**  Supplementary Data 1

Paper: PMC8361094 (part 12 of 21)
